Paper: PMC13598237
Source: Rummagene, which extracts columns of genes from supplementary tables. Genes are given as human symbols even where the study used another organism, and not in the table's order.

Column: pnas.2606205123.sd02.xlsx-Fig_3A_GOBP_RESPONSE_TO_OXYGEN-Supplementary_Table_x_GOBP_RESPONSE_TO_OXYGEN_CONTAINING_COMPOUND
Genes (20): BECN1, CAT, CDK1, CYGB, GPX1, HMOX1, JUN, MAPK3, PARK7, PEX13, PEX14, PEX2, PLK3, PRDX1, PRDX3, PTPRN, SIRPA, SMPD3, SOD1, SOD2

Column: pnas.2606205123.sd02.xlsx-Fig_3B_REACTOME_TRANSMISSION-Supplementary_Table_x_REACTOME_TRANSMISSION_ACROSS_CHEMICAL_SYNAPSES
Genes (18): ABAT, ACHE, ALDH2, APBA1, ARL6IP5, ERBB4, GNB1, MAPK3, NCALD, PRKACB, PRKAR1A, RPS6KA1, STX1A, STXBP1, TUBA1A, TUBA1C, TUBB2B, TUBB3
